Paper: PMC6993237
Source: Rummagene, which extracts columns of genes from supplementary tables. Genes are given as human symbols even where the study used another organism, and not in the table's order.

Column: thnov10p1590.nxml--Primers
Caption: Green PCR master mix (Roche) with the forward and reverse primers listed in Table **1**  List of primer sequences used for qRT-PCRGAPDHBDNFNGFGDNFNCAM1VEGF
Genes (6): BDNF GAPDH GDNF NCAM1 NGF VEGFA
